Paper: PMC9714792 (part 2 of 3)
Gene lists read by software from the paper's tables and supplementary files (Rummagene). Names were converted to human gene symbols, whatever the organism studied; row order is not kept.

Column: jciinsight-7-153471-s111.xlsx-Markers-Markers_for_cluster_annotation_of_smooth_muscle_cells_and_fibroblasts_data_subset
Caption: Supplemental table 4
Genes (2225): A1BG, A2M, A4GALT, AASDH, AASS, ABCA10, ABCA6, ABCA8, ABCA9, ABCC9, ABHD14A, ABI3BP, ABL1, ABL2, ABLIM1, ABTB1, ACAA2, ACKR3, ACKR4, ACTA1, ACTA2, ACTB, ACTC1, ACTG1, ACTG2, ACTN1, ACTN2, ACTN4, ACTR2, ACTR3, ACVRL1, ACYP1, ADA, ADAM15, ADAM17, ADAM33, ADAMTS1, ADAMTS2, ADAMTS4, ADAMTS5, ADAMTS8, ADAMTS9, ADAMTSL2, ADAMTSL3, ADAMTSL4, ADARB1, ADCY3, ADD3, ADGRD1, ADGRE5, ADGRF5, ADH1B, ADIRF, ADM, AEBP1, AEBP2, AGT, AGTRAP, AHCYL1, AHNAK2, AIF1L, AIG1, AK1, AKAP1, AKAP11, AKAP12, AKAP13, AKAP6, AKAP9, AKIRIN1, AKR1B1, AKR1C1, AKR1C3, ALCAM, ALDH1A1, ALDH1A2, ALDH1B1, ALDH2, AMD1, AMIGO2, ANAPC15, ANAPC16, ANG, ANGPT1, ANGPT2, ANGPTL1, ANGPTL2, ANGPTL5, ANK2, ANKH, ANKRD10, ANKRD12, ANKRD26, ANKRD37, ANKS1A, ANO1, ANP32B, ANTXR1, ANTXR2, ANXA1, ANXA11, ANXA2, ANXA5, ANXA6, AOC3, AOPEP, AOX1, AP1S2, AP2A1, AP2B1, APBB1IP, APCDD1, APH1A, APOC1, APOD, APOE, APOL3, APOLD1, APP, APRT, AQP1, AQP11, AR, ARF1, ARF4, ARHGAP10, ARHGAP12, ARHGAP18, ARHGAP29, ARHGAP6, ARHGDIB, ARHGEF17, ARHGEF25, ARHGEF26, ARHGEF7, ARHGEF9, ARID5A, ARL3, ARL4A, ARL4D, ARL6IP4, ARL6IP5, ARLN, ARPC1A, ARPC1B, ARPC2, ARPC3, ARPC4, ARPC5, ARPP19, ARRDC2, ARRDC3, ARSA, ART4, ASAH1, ASB2, ASPH, ASPN, ATF3, ATF5, ATP1A1, ATP1A2, ATP2A2, ATP5F1A, ATP5F1B, ATP5F1C, ATP5F1D, ATP5F1E, ATP5IF1, ATP5MC1, ATP5MC2, ATP5MC3, ATP5ME, ATP5MF, ATP5MG, ATP5MJ, ATP5MK, ATP5PB, ATP5PD, ATP5PF, ATP5PO, ATP6AP2, ATP6V0E1, ATP6V1E1, ATP6V1G1, ATP8B1, ATRAID, ATRX, AVPI1, AVPR1A, AXL, AZI2, B2M, B3GNT2, B4GALT1, BACE2, BAG2, BANF1, BASP1, BAX, BAZ1A, BAZ2B, BBLN, BBX, BCAM, BCAP29, BCAR1, BCAS3, BCAT1, BCHE, BCL3, BCL6, BDH2, BEX3, BEX4, BGN, BHLHE40, BICC1, BIN1, BLOC1S2, BLTP1, BLVRA, BLVRB, BMP1, BNC2, BNIP3, BNIP3L, BOC, BORCS7, BRI3, BRIX1, BRK1, BRWD1, BST1, BST2, BTC, BTG1, BTG2, BTG3, BTN3A2, BUD23, BZW1, C11orf96, C12orf57, C12orf75, C15orf61, C16orf89, C17orf58, C1GALT1, C1GALT1C1, C1QB, C1QC, C1QL4, C1QTNF1, C1QTNF12, C1QTNF3, C1QTNF7, C1R, C1RL, C1S, C1orf198, C1orf21, C1orf54, C1orf56, C2, C3, C3orf70, C5orf15, C5orf24, C5orf46, C7, C8orf33, CA11, CA3, CAB39L, CABIN1, CACNA1C, CACNA1D, CADM1, CADM3, CALCOCO1, CALCOCO2, CALCRL, CALD1, CALHM2, CALM1, CALM2, CALM3, CALR, CALU, CAMK2G, CAMK2N1, CAMTA1, CANX, CAP1, CAP2, CAPZA2, CAPZB, CARD16, CARD19, CARHSP1, CARMIL1, CASP4, CASQ2, CAV1, CAV2, CAVIN1, CAVIN2, CAVIN3, CBLB, CBR3, CBX6, CCBE1, CCDC102B, CCDC107, CCDC14, CCDC3, CCDC6, CCDC69, CCDC71L, CCDC80, CCDC90B, CCL18, CCL2, CCL3, CCL3L1, CCL4, CCL4L2, CCL5, CCN1, CCN2, CCN5, CCNB1IP1, CCND1, CCND3, CCNI, CCNL1, CCPG1, CCS, CCSER2, CCT8, CD109, CD14, CD151, CD200, CD248, CD302, CD320, CD34, CD4, CD40, CD44, CD46, CD55, CD59, CD63, CD68, CD69, CD74, CD82, CD9, CD99, CDC37, CDC37L1, CDC42, CDC42EP2, CDC42EP3, CDC42EP4, CDC42SE1, CDC73, CDH11, CDH13, CDH6, CDIPT, CDK2AP2, CDKN1A, CDKN1B, CDKN1C, CDO1, CDS2, CEBPB, CEBPD, CELF2, CENPC, CEP85L, CERCAM, CERS2, CES1, CFAP36, CFD, CFH, CFL1, CFL2, CFLAR, CH25H, CHCHD10, CHCHD2, CHD1, CHD4, CHDH, CHEK2, CHI3L2, CHIC2, CHID1, CHLSN, CHMP1B, CHMP3, CHMP4A, CHPF, CHPT1, CHRAC1, CHRD, CHRDL1, CHST12, CHURC1, CIB1, CIBAR1, CILP, CIMAP1B, CITED2, CKAP4, CKB, CKS1B, CLEC11A, CLEC2B, CLIC1, CLIC2, CLIC4, CLMN, CLMP, CLN3, CLU, CMKLR1, CMTM3, CNBP, CNIH4, CNN1, CNN2, CNOT8, CNTFR, COBLL1, COL15A1, COL16A1, COL18A1, COL1A1, COL1A2, COL21A1, COL3A1, COL4A1, COL4A2, COL5A2, COL6A1, COL6A2, COL6A3, COL8A1, COLEC12, COMMD6, COMT, COPS6, COPS9, COQ10B, CORO1C, COX14, COX17, COX20, COX4I1, COX4I2, COX5B, COX6A1, COX6C, COX7A1, COX7A2, COX7B, COX7C, COX8A, COXFA4, COXFA4L2, CPE, CPED1, CPM, CPQ, CPVL, CPXM2, CRABP2, CREG1, CRELD2, CREM, CRIM1, CRIP1, CRIP2, CRISPLD1, CRISPLD2, CRTAC1, CRY2, CRYAB, CRYZL1, CSDC2, CSDE1, CSF1, CSPG4, CSRNP1, CSRP1, CSRP2, CST3, CST6, CSTA, CSTB, CTHRC1, CTNNAL1, CTNNB1, CTPS1, CTSA, CTSB, CTSC, CTSD, CTSF, CTSH, CTSK, CTSL, CTSO, CTSZ, CTTN, CXCL12, CXCL14, CXCL2, CXCR4, CYB561A3, CYB5A, CYB5R3, CYBA, CYBRD1, CYCS, CYFIP2, CYGB, CYP1B1, CYP27A1, CYP4B1, CYP7B1, DAAM1, DAB2, DACT3, DAD1, DAPK3, DBI, DBN1, DCLK1, DCN, DCTN3, DCXR, DDAH2, DDIT3, DDIT4, DDOST, DDR2, DDX21, DDX5, DECR1, DEGS1, DENND2B, DENND3, DENR, DEPP1, DES, DGKG, DGKH, DHCR7, DHRS3, DIAPH2, DIXDC1, DKK3, DLD, DMAC1, DMAC2, DMD, DMKN, DMPK, DNAAF9, DNAJB1, DNAJB4, DNAJB5, DNAJB6, DNAJB9, DNAJC1, DNAJC15, DNAJC3, DNASE2, DNPH1, DOCK4, DPP7, DPT, DPY19L4, DPYSL2, DRAM1, DRAP1, DSE, DST, DSTN, DTNA, DTX3, DUSP1, DUSP14, DUSP23, DUSP26, DUSP3, DUSP6, DYNC1I2, DYNLL1, DYNLRB1, DYNLT1, DYNLT3, EBF1, ECH1, ECHDC2, ECM1, ECM2, ECRG4, EDEM2, EDF1, EDIL3, EDNRA, EDNRB, EEF1A1, EEF1B2, EFEMP1, EFEMP2, EFHD1, EGFL6, EGFLAM, EGFR, EGR1, EHD1, EHD2, EHD4, EIF1, EIF1AY, EIF1B, EIF2S3, EIF3H, EIF3L, EIF4A1, EIF4A2, EIF4B, EIF4G2, EIF5, EIF5B, ELMO1, ELOB, ELOC, EMC10, EMC3, EMC7, EMD, EMILIN2, EMP1, EMP3, ENAH, ENDOD1, ENG, ENPEP, ENPP2, ENTPD1, EPAS1, EPB41L3, EPC1, EPDR1, EPHX1, EPS8, ERG, ERG28, ERLEC1, ERP44, ERV3-1, ESAM, ESD, ETF1, ETFRF1, ETS2, ETV1, EVI2A, EXOC1, EZR, F10, F2R, F3, FABP3, FABP4, FABP5, FADS3, FAIM2, FAM107A, FAM107B, FAM114A1, FAM13C, FAM162B, FAM180B, FAM217B, FAM228B, FAM3C, FAP, FAU, FAXDC2, FBLIM1, FBLN1, FBLN2, FBLN5, FBN1, FBP1, FBXO32, FBXW5, FCGRT, FERMT2, FGD4, FGF7, FGFR1, FGFR4, FGL2, FHL1, FHL2, FHL5, FILIP1, FILIP1L, FKBP10, FKBP11, FKBP4, FKBP5, FKBP7, FKBP9, FLNA, FLNC, FLRT2, FMC1, FMO2, FMO3, FMOD, FN1, FNDC1, FNIP2, FOS, FOSB, FOSL1, FOSL2, FOXC1, FOXC2, FOXO3, FOXP1, FOXS1, FRAS1, FRMD4A, FRMD4B, FRY, FRZB, FSTL1, FSTL3, FTH1, FTL, FUCA2, FXYD1, FXYD5, FXYD6, FYN, G0S2, GABARAPL1, GABPB1, GADD45A, GADD45B, GADD45G, GALNT15, GAP43, GAPDH, GAS1, GAS6, GAS7, GASK1A, GASK1B, GATAD1, GBP2, GCHFR, GDF15, GDI2, GFPT2, GFRA1, GGT5, GHITM, GIGYF2, GJA1, GJA4, GJA5, GJC1, GLB1, GLG1, GLIPR1, GLRX, GLS, GLT8D1, GLT8D2, GLUD1, GLUL, GMDS, GMPR, GNAI1, GNAI2, GNAS, GNB2, GNG11, GNG12, GNG2, GNG5, GNL3, GNPNAT1, GOLGB1, GOLIM4, GOLM1, GPATCH4, GPC1, GPC3, GPM6B, GPNMB, GPR183, GPRC5A, GPRC5C, GPSM2, GPX1, GPX3, GPX4, GPX8, GRAMD2B, GRN, GSN, GSTM3, GSTM5, GSTO1, GUCY1A1, GUK1, GUSB, GYG1, H2AC25, H2AZ1, H3-3A, H3-3B, H6PD, HACD1, HADH, HADHB, HAPLN3, HAS1, HAS2, HCFC1R1, HDAC5, HDAC7, HDGFL3, HDLBP, HEG1, HERC2, HERPUD1, HES1, HES4, HEXA, HEXB, HEY2, HEYL, HIC1, HIF3A, HIGD1A, HIGD1B, HIGD2A, HIKESHI, HINT1, HIPK2, HK1, HLA-A, HLA-B, HLA-C, HLA-DPA1, HLA-DPB1, HLA-DQA1, HLA-DQB1, HLA-DRA, HLA-DRB1, HLA-DRB5, HLA-E, HLA-F, HM13, HMCN1, HMGB1, HMGN2, HNRNPA0, HNRNPA1, HNRNPA2B1, HNRNPA3, HNRNPF, HNRNPH3, HOPX, HP, HP1BP3, HPRT1, HRH2, HSD11B1, HSD17B11, HSD17B14, HSD3B7, HSDL2, HSP90AA1, HSP90AB1, HSP90B1, HSPA1A, HSPA1B, HSPA2, HSPA8, HSPB1, HSPB2, HSPB7, HSPB8, HSPH1, HTRA1, HTRA3, HYCC1, HYCC2, IBSP, ICAM1, ID1, ID2, ID3, ID4, IDH2, IDI1, IER2, IER3, IFI16, IFI27, IFI27L2, IFI35, IFI44L, IFI6, IFITM1, IFITM2, IFITM3, IFNGR1, IFNGR2, IGF1, IGF2, IGF2BP2, IGFBP2, IGFBP3, IGFBP4, IGFBP5, IGFBP6, IGFBP7, IGSF10, IK, IL10RB, IL15RA, IL18, IL1B, IL1R1, IL32, IL34, IL6, IL6ST, ILK, ING2, INHBA, INMT, INPP4B, IQGAP1, IQSEC1, IRAG1, IRF1, IRS2, ISCU, ISG15, ISLR, ISYNA1, ITGA1, ITGA10, ITGA11, ITGA2, ITGA5, ITGA7, ITGA8, ITGAE, ITGAV, ITGB1, ITGB1BP1, ITGBL1, ITIH3, ITIH5, ITM2A, ITM2B, ITM2C, ITPR1, JADE1, JAG1, JAK2, JCAD, JMJD1C, JPT1, JTB, JUN, JUNB, JUND, KALRN, KANK1, KANK2, KANK3, KANSL1, KAT6B, KCNA5, KCNAB1, KCNE4, KCNK15, KCNK6, KCNMA1, KCNMB1, KCNS3, KCTD10, KDELR2, KDELR3, KDM6B, KDR, KDSR, KIAA0040, KIAA0408, KIF16B, KIF1C, KIF5B, KITLG, KLF10, KLF13, KLF2, KLF3, KLF4, KLF6, KLF9, KLHL23, KLHL24, KPNA2, KRT10, KRT14, KRT17, KRT18, KRT8, KRTCAP2, KTN1, LAMA2, LAMA4, LAMA5, LAMB1, LAMC1, LAMP1, LAMP2, LAP3, LAPTM4A, LAPTM5, LARP6, LAYN, LBH, LBR, LCOR, LDB3, LDHA, LDHB, LDOC1, LEMD2, LEPR, LEPROTL1, LETMD1, LGALS1, LGALS3, LGALS3BP, LGALSL, LGI4, LGR6, LHFPL6, LIFR, LIMA1, LIMCH1, LIMD1, LIMS1, LIMS2, LITAF, LIX1L, LMAN1, LMAN2, LMCD1, LMNA, LMO3, LMO4, LMO7, LMOD1, LOX, LOXL1, LPAR1, LPL, LPP, LRP1, LRPAP1, LRRC17, LRRC32, LRRFIP1, LRRFIP2, LRRN3, LRRN4CL, LSAMP, LSM7, LSP1, LTBP1, LTBP2, LTBP4, LTC4S, LUC7L3, LUM, LURAP1L, LUZP1, LXN, LY6E, MACF1, MAF, MAF1, MAGED1, MAGED2, MAL, MAMDC2, MAN1A1, MAN1C1, MAOA, MAOB, MAP1A, MAP1B, MAP1LC3B, MAP3K13, MAP3K20, MAP3K7CL, MAP3K8, MAP4, MAP7D3, MAPRE1, MAPRE2, MARCHF3, MARCKS, MAT2A, MATN2, MBD5, MBNL1, MBTD1, MCAM, MCL1, MCOLN3, MCRIP1, MCUB, MDK, MEDAG, MEF2C, MEOX2, MESD, METTL26, METTL5, MFAP2, MFAP4, MFAP5, MFGE8, MFSD1, MGAT1, MGLL, MGP, MGST1, MGST2, MGST3, MICAL1, MICAL2, MID1IP1, MIDN, MLF2, MLLT11, MME, MMP14, MMP19, MMP2, MMP23B, MMP24OS, MOB2, MOB4, MORF4L1, MORF4L2, MOXD1, MPRIP, MPST, MPZL1, MRAP2, MRC2, MRFAP1, MRGPRF, MRPL18, MRPL20, MRPL33, MRPL52, MRPS6, MSC, MSN, MSRB1, MSRB3, MT-ATP6, MT-CO1, MT-CO2, MT-CO3, MT-ND1, MT-ND2, MT-ND3, MT-ND5, MT1A, MT1E, MT1F, MT1G, MT1M, MT1X, MT2A, MTCH1, MTHFD1L, MTHFD2, MTLN, MTREX, MTSS1, MTUS1, MVP, MX1, MXI1, MXRA5, MXRA8, MYADM, MYC, MYCBP2, MYDGF, MYH10, MYH11, MYH9, MYL12A, MYL12B, MYL6, MYL9, MYLIP, MYLK, MYLK2, MYO10, MYO1B, MYO1C, MYO1D, MYOC, MYOCD, MYOZ1, MYRFL, MZT2B, NAA10, NAMPT, NAP1L1, NAV1, NBDY, NBL1, NCOA7, NCOR2, NCSTN, NDN, NDRG1, NDRG2, NDUFA1, NDUFA12, NDUFAF8, NDUFB10, NDUFB4, NDUFB7, NDUFB8, NDUFC1, NDUFS5, NEBL, NECTIN2, NEDD9, NEGR1, NENF, NES, NET1, NEU1, NEXN, NFASC, NFATC1, NFE2L2, NFIA, NFIB, NFIC, NFIX, NFKBIA, NFKBIZ, NFYB, NHERF2, NHLRC3, NIBAN1, NICOL1, NID1, NIPSNAP3A, NKD1, NKD2, NME1, NME4, NNMT, NOL3, NOP16, NOP53, NOP58, NOTCH3, NOVA1, NOX4, NPC2, NPDC1, NPEPPS, NPM1, NPNT, NPTN, NPY1R, NQO1, NR2F1, NR2F2, NR4A1, NRBF2, NRGN, NRP1, NRP2, NSA2, NSRP1, NT5DC1, NT5DC2, NT5E, NTF3, NTN4, NTRK2, NTRK3, NUAK1, NUCB2, NUCKS1, NUCLEOLIN, NUDC, NUDT4, NUDT5, NUPR1, NUTF2, NXT1, OAF, OAZ2, OCIAD2, ODAD3, OFD1, OGA, OLA1, OLFML1, OLFML2B, OLFML3, OMD, OS9, OSR1, OSR2, OSTC, P3H3, P4HA2, P4HB, PABIR1, PABPC1, PACSIN2, PACSIN3, PAG1, PALLD, PALM, PAMR1, PAPSS2, PARK7, PARM1, PAWR, PAXX, PBX1, PBXIP1, PCBD1, PCDH7, PCGF5, PCIF1, PCNP, PCNX4, PCOLCE, PCOLCE2, PCSK5, PCSK7, PCYOX1, PDAP1, PDCL3, PDE1A, PDE3A, PDE4D, PDE4DIP, PDE5A, PDGFA, PDGFD, PDGFRA, PDGFRB, PDGFRL, PDIA3, PDIA4, PDK4, PDLIM1, PDLIM3, PDLIM4, PDLIM5, PDLIM7, PDPN, PDZRN3, PEA15, PEAK1, PEBP1, PFDN5, PFKP, PFN1, PFN2, PGD, PGF, PGM3, PGM5, PGRMC1, PGRMC2, PHACTR2, PHACTR3, PHF14, PHF19, PHGDH, PHLDA1, PHLDA2, PHLDB1, PHYHIP, PHYKPL, PI16, PICALM, PID1, PIEZO2, PIGT, PIK3R1, PILRB, PIM1, PIM3, PIN1, PIP4P2, PITPNB, PJA2, PKIG, PKM, PKN2, PLA2G2A, PLA2G5, PLAAT4, PLAC9, PLAGL1, PLAT, PLAUR, PLBD1, PLCE1, PLD3, PLEC, PLEKHA4, PLEKHA5, PLEKHH2, PLEKHO1, PLIN2, PLK3, PLLP, PLN, PLP2, PLPP1, PLPP3, PLS3, PLSCR1, PLSCR4, PLTP, PLXDC2, PMEPA1, PMP22, PNRC1, PNRC2, PODN, PODXL, POLR2I, POLR2J3, POLR2L, POSTN, PPA1, PPDPF, PPFIBP1, PPIA, PPIB, PPIC, PPM1K, PPOX, PPP1CB, PPP1R11, PPP1R12A, PPP1R12B, PPP1R12C, PPP1R14A, PPP1R15A, PPP1R2, PPP1R3C, PPP2R1A, PPP2R2A, PPP2R5A, PPP3CA, PRCP, PRDM6, PRDX4, PRDX5, PRDX6, PRELP, PRG4, PRKCSH, PRKG1, PRMT2, PRMT9, PROCR, PROS1, PRPS2, PRR13, PRRX1, PRRX2, PRSS23, PRUNE2, PSAP, PSMA4, PSMB4, PSMB6, PSMB8, PSMC3, PSME2, PTEN, PTGDS, PTGER4, PTGES, PTGES2, PTGES3, PTGIR, PTGIS, PTGS2, PTK2, PTK7, PTMA, PTMS, PTN, PTP4A2, PTP4A3, PTPA, PTPN11, PTPRA, PTPRS, PTTG1IP, PTX3, PXK, PYGB, QSOX1, R3HCC1, RAB11B, RAB13, RAB20, RAB31, RAB32, RAB4A, RAB7A, RAB8B, RABGAP1, RABGGTB, RACK1, RAD23A, RAI14, RAI2, RALY, RAMP1, RAMP2, RAP1A, RAP1B, RAPGEF5, RAPH1, RARA, RARB, RARRES1, RARRES2, RASAL2, RASD1, RASGEF1B, RASGRP2, RASL12, RASSF3, RBBP7, RBM39, RBMS1, RBMS3, RBP1, RBPJ, RBPMS, RBPMS2, RCAN1, RCAN2, RCN3, RDH10, RECK, REEP3, RERG, RERGL, REX1BD, REXO2, RFK, RGCC, RGMA, RGN, RGS1, RGS10, RGS11, RGS16, RGS2, RGS3, RGS5, RHOA, RHOB, RHOBTB3, RHOC, RHOJ, RHOQ, RILPL2, RIMKLB, RIN2, RND3, RNF11, RNF115, RNF13, RNF20, RNF216, RNH1, ROBO2, ROBO3, ROCK1, ROCK2, RORA, RPF2, RPL10A, RPL12, RPL13, RPL14, RPL15, RPL17, RPL18, RPL18A, RPL19, RPL21, RPL22, RPL23, RPL23A, RPL24, RPL26, RPL27, RPL27A, RPL28, RPL3, RPL30, RPL31, RPL32, RPL36A, RPL36AL, RPL37, RPL37A, RPL38, RPL39, RPL4, RPL41, RPL5, RPL6, RPL7A, RPL9, RPLP0, RPLP1, RPLP2, RPN2, RPS10, RPS11, RPS12, RPS15A, RPS16, RPS17, RPS19, RPS2, RPS20, RPS21, RPS23, RPS24, RPS25, RPS26, RPS27A, RPS27L, RPS28, RPS29, RPS3, RPS3A, RPS4X, RPS6, RPS7, RPS9, RPSA, RRAD, RRAGC, RRAS, RRBP1, RSBN1L, RSL24D1, RSPO3, RSRP1, RSU1, RTF2, RTL8A, RTL8C, RTN1, RTN3, RTN4, RTRAF, RXYLT1, S100A10, S100A11, S100A13, S100A16, S100A4, S100A8, S100A9, S1PR2, SAA1, SACS, SAMD11, SAMHD1, SAR1A, SARAF, SAT1, SAT2, SBDS, SBSPON, SCARA5, SCARB2, SCCPDH, SCGB1A1, SCN1B, SCN7A, SCO2, SCOC, SCP2, SCPEP1, SCRG1, SCUBE3, SDCBP, SDF4, SEC11A, SEC14L2, SEC22B, SELENBP1, SELENOF, SELENOH, SELENOK, SELENOM, SELENOP, SELENOS, SELENOT, SELENOW, SEM1, SEMA3B, SEMA3C, SEPTIN11, SEPTIN4, SEPTIN7, SERF2, SERP1, SERPINB1, SERPINB6, SERPINE1, SERPINE2, SERPINF1, SERPING1, SERPINI1, SERTAD1, SESTD1, SETD3, SFRP1, SFRP2, SFRP4, SFT2D1, SFTPC, SGCA, SGCD, SGCE, SGCG, SH3BGR, SH3BGRL, SH3BGRL3, SH3BP5, SH3D19, SH3GL1, SH3GLB1, SH3KBP1, SHISA4, SHPRH, SIRPA, SIVA1, SKAP2, SKIL, SKP1, SLC14A1, SLC16A7, SLC19A2, SLC1A5, SLC20A1, SLC20A2, SLC22A3, SLC25A25, SLC25A3, SLC25A37, SLC25A4, SLC25A6, SLC29A1, SLC2A3, SLC35E3, SLC37A3, SLC38A1, SLC38A10, SLC38A11, SLC38A2, SLC38A5, SLC39A14, SLC39A4, SLC39A7, SLC3A2, SLC40A1, SLC41A3, SLC43A3, SLC44A2, SLC7A2, SLF2, SLIRP, SLIT2, SLIT3, SLMAP, SLPI, SLX9, SMAD3, SMARCD3, SMARCE1, SMC4, SMDT1, SMIM10, SMIM12, SMIM14, SMIM26, SMIM3, SMIM30, SMIM31, SMIM32, SMIM7, SMOC1, SMOC2, SMPD1, SMPDL3A, SMTN, SNAI2, SNAPC1, SNCA, SNCG, SNRPB, SNRPN, SNX21, SNX3, SNX7, SNX9, SOAT1, SOCS3, SOD1, SOD2, SOD3, SON, SORBS1, SORBS2, SORT1, SOX4, SP100, SP110, SPARC, SPARCL1, SPART, SPATA6, SPECC1, SPECC1L, SPEG, SPINT2, SPOCK1, SPON1, SPON2, SPOP, SPP1, SPPL2A, SPRY1, SPRY2, SPSB1, SPTBN1, SPTLC1, SPTSSA, SQOR, SQSTM1, SREBF1, SRGN, SRM, SRP14, SRPX, SRPX2, SRRM2, SRSF5, SRSF7, SS18L2, SSB, SSR2, SSR3, SSR4, ST13, ST3GAL4, ST3GAL5, ST6GAL2, ST6GALNAC6, STAT3, STEAP1, STEAP2, STEAP4, STK17B, STK38L, STMN1, STMP1, STOM, STX7, STXBP1, STXBP4, STXBP6, SUB1, SUGCT, SULF1, SULT1A1, SUMF2, SUMO3, SUN1, SURF4, SUSD2, SUSD5, SVEP1, SVIL, SVIP, SYF2, SYNC, SYNE1, SYNE2, SYNGR1, SYNGR2, SYNM, SYNPO, SYNPO2, SYPL1, SYTL2, TACC1, TAF15, TAGLN, TAGLN2, TAMM41, TANK, TAPBPL, TAX1BP1, TAX1BP3, TBC1D1, TBCA, TBCB, TBX2, TBX21, TBX3, TC2N, TCEA3, TCEAL1, TCEAL2, TCEAL3, TCEAL4, TCEAL9, TCF12, TCF21, TCF4, TCIM, TCN2, TCTN1, TEAD1, TENT5A, TES, TFG, TFPI, TGFB1, TGFB1I1, TGFB3, TGFBI, TGFBR2, TGFBR3, TGIF1, TGM2, THBS1, THBS2, THBS3, THRA, THSD4, THUMPD2, THY1, TIMM13, TIMP1, TIMP2, TIMP3, TINAGL1, TIPARP, TJP1, TJP2, TLE1, TLE4, TLE5, TLN1, TLNRD1, TM2D1, TM4SF1, TMA16, TMBIM1, TMBIM4, TMBIM6, TMCO1, TMED10, TMED3, TMED9, TMEM100, TMEM119, TMEM14C, TMEM165, TMEM176A, TMEM176B, TMEM179B, TMEM204, TMEM205, TMEM243, TMEM258, TMEM38B, TMEM45A, TMEM47, TMEM50A, TMEM59, TMEM70, TMEM71, TMEM9, TMEM91, TMEM98, TMEM9B, TMSB10, TMSB4X, TMT1A, TNC, TNFAIP2, TNFAIP3, TNFAIP6, TNFAIP8, TNFRSF11B, TNFRSF12A, TNFRSF1A, TNFSF10, TNFSF13B, TNS1, TNS2, TNS3, TNXB, TOB1, TOGARAM1, TOMM20, TOMM7, TP53I11, TP53I3, TPBG, TPCN1, TPD52L1, TPD52L2, TPGS2, TPM1, TPM2, TPM3, TPM4, TPPP3, TPST1, TPT1, TRAK2, TRAM1, TRAPPC1, TRAPPC2B, TRIB1, TRIM47, TRIOBP, TRIP10, TRIR, TSC22D1, TSC22D3, TSHZ2, TSKU, TSPAN12, TSPAN2, TSPAN4, TSPAN8, TSPAN9, TSPO, TSTD1, TTC3, TTLL7, TUBA1B, TUBA4A, TUBB, TWIST2, TWSG1, TXLNG, TXN, TXNDC12, TXNIP, TXNRD1, TYMP, TYROBP, UACA, UAP1, UBA2, UBA52, UBE2D2, UBE2D3, UBE2H, UBE2L6, UBL3, UBL5, UBXN1, UBXN4, UCHL1, UCP2, UFD1, UGDH, UGP2, ULK4, UNC45A, UNC5B, UQCR11, UQCRB, UQCRC1, UQCRH, UQCRQ, USP18, USP2, USP53, UTP11, UTRN, UVRAG, VAMP2, VAMP5, VAPA, VASN, VASP, VAT1, VCAM1, VCAN, VCL, VDAC2, VEGFA, VEGFB, VEGFD, VGLL3, VIM, VIT, VKORC1, VMP1, VPS29, VSIR, VTN, WASHC1, WASHC3, WASHC4, WDR1, WDR11, WDR43, WDR45, WFDC1, WFDC11, WFS1, WIPI1, WNT2, WSB1, WTAP, WTIP, XBP1, XPNPEP2, YAP1, YBX1, YBX3, YIPF2, YPEL5, YTHDC1, YWHAH, YWHAZ, ZBTB16, ZBTB38, ZC2HC1A, ZC3H12A, ZC3H13, ZCCHC24, ZCRB1, ZEB1, ZFAND1, ZFAND5, ZFHX3, ZFP36, ZFP36L1, ZFP36L2, ZFYVE21, ZNF106, ZNF331, ZNF385A, ZNF385D, ZNF423, ZNF462, ZNF593, ZNF703, ZNF706, ZYX
